Paper: PMC4804490
Source: Rummagene, which extracts columns of genes from supplementary tables. Genes are given as human symbols even where the study used another organism, and not in the table's order.

Column: 12863_2016_363_MOESM2_ESM.xlsx-Taul1-SYMBOL
Genes (177): ABCA3, ABCC1, ABCC2, ACTR1B, ADAM12, ADCK5, ADCY9, ADGRB1, AGO2, AMDHD2, ANKS3, ARC, ARHGAP39, ARL3, ARMH3, ATF7IP2, ATP6V0C, BOP1, BRICD5, BTRC, C16orf90, C16orf96, C8orf33, C8orf82, CATSPERQ, CCDC166, CCNF, CDIP1, CFAP43, CHRAC1, CIITA, CILK1, CLEC16A, CNNM2, COMMD5, CPPED1, CPSF1, CRAMP1, CYC1, DENND3, DERA, DEXI, DGAT1, DNAAF8, DNAJA3, DNASE1L2, DNMBP, E4F1, ECI1, ELOVL3, ELOVL5, EME2, EMP2, ERLIN1, EXOSC4, FBXL16, FBXL6, FOXH1, GBF1, GLIS2, GOLGA7B, GPAA1, GPT, GRINA, GSTO2, HGH1, HSF1, IFT140, IL9R, INA, ITPRIP, KCNK9, KCTD5, KIFC2, LDB1, LRRC14, LRRC24, LY6D, LYPD2, MAF1, MAPK8IP3, MEFV, MGST1, MLST8, MPG, MROH1, MRPS34, MYH11, NAA60, NEURL1, NFKB2, NHERF2, NLRC3, NME3, NOLC1, NPRL3, NPW, NT5C2, NTHL1, NUBP1, OGA, OPLAH, OR2C1, PAM16, PARP10, PDCD11, PDPK1, PGP, PITX3, PKD1, PLEC, PPP1R16A, PPRC1, PRM1, PRM3, PRSS21, PRSS22, PRSS27, PSCA, PSD, PTK2, RAB26, RECQL4, RERGL, RGS11, RHBDF1, RNPS1, SACK1H, SCX, SEC31B, SFXN2, SH3PXD2A, SHARPIN, SLC33A2, SLC39A4, SLC45A4, SLC68A1, SLK, SLURP1, SNX29, SOCS1, SORCS1, SPATC1, SPSB3, SRL, SRRM2, SUFU, TAF5, TBC1D24, TEDC2, TEKT5, TFAP4, THEM6, TIGD7, TMEM114, TONSL, TRAPPC9, TRIM26, TRIM8, TSC2, TSNARE1, TVP23A, UBTD1, UNKL, VASN, VPS28, WDR24, WDR90, WDR97, WNT8B, ZC3H7A, ZFTRAF1, ZNF200, ZNF263, ZNF34, ZNF623, ZNF7

Column: 12863_2016_363_MOESM2_ESM.xlsx-Taul1-HGNC_ID
Genes (152): ABCA3, ABCC2, ADAM12, ADCK5, ADCY9, ADGRB1, ANKS3, ARC, ARHGAP39, ARL3, ARMH3, ATF7IP2, BOP1, BRICD5, BTRC, C16orf90, C16orf96, C8orf33, C8orf82, CATSPERQ, CCDC166, CFAP43, CHRAC1, CIITA, CILK1, CLEC16A, CNNM2, COMMD5, CPSF1, CRAMP1, CYC1, DENND3, DERA, DEXI, DNAAF8, DNAJA3, DNASE1L2, DNMBP, E4F1, ECI1, ELOVL3, ELOVL5, EME2, EMP2, ERLIN1, EXOSC4, FBXL16, FBXL6, FOXH1, GBF1, GLIS2, GOLGA7B, GPAA1, GPT, GRINA, GSTO2, HGH1, HSF1, IFT140, IL9R, INA, ITPRIP, JPT2, KCNK9, LDB1, LRRC14, LRRC24, LY6D, LYPD2, MAF1, MAPK8IP3, MEFV, MGST1, MLST8, MPG, MROH1, MRPS34, NEURL1, NFKB2, NHERF2, NLRC3, NME3, NOLC1, NPW, NTHL1, OGA, OPLAH, OR2C1, PAM16, PARP10, PDCD11, PDPK1, PITX3, PKD1, PLEC, PPP1R16A, PPRC1, PRSS21, PRSS22, PRSS27, PSCA, PSD, RECQL4, RERGL, RGS11, RHBDF1, SACK1H, SCX, SEC31B, SFXN2, SH3PXD2A, SHARPIN, SLC33A2, SLC39A4, SLC45A4, SLC68A1, SLK, SLURP1, SOCS1, SORCS1, SPATC1, SRL, SRRM2, SUFU, TAF5, TBC1D24, TEDC2, TFAP4, THEM6, TIGD7, TMEM114, TONSL, TRAPPC9, TRIM26, TRIM8, TSC2, TSNARE1, TVP23A, UBTD1, UNKL, VPS28, WDR24, WDR90, WDR97, WNT8B, ZC3H7A, ZFTRAF1, ZNF200, ZNF263, ZNF34, ZNF623, ZNF7

Column: 12863_2016_363_MOESM3_ESM.xlsx-Taul1-SYMBOL
Genes (62): ADCK5, ADGRB1, AGXT2, ARC, ARHGAP39, BOP1, C8orf33, C8orf82, CATSPERQ, CCDC152, COMMD5, CPSF1, CYC1, DGAT1, EXOSC4, FBXL6, FOXH1, GHR, GLIS2, GPAA1, GPT, GRINA, HGH1, HSF1, KIFC2, LAX1, LRRC14, LRRC24, LYPD2, MAF1, MROH1, MROH2B, MRTFA, NNT, OPLAH, OXCT1, PAM16, PARP10, PLEC, PPP1R16A, PRLR, PSCA, PTGER4, RECQL4, SACK1H, SCX, SHARPIN, SLC33A2, SLC39A4, SLURP1, SPATC1, SPEF2, THEM6, TONSL, TSNARE1, VASN, VPS28, WDR97, ZFTRAF1, ZNF34, ZNF623, ZNF7

Column: 12863_2016_363_MOESM3_ESM.xlsx-Taul1-HGNC_ID
Genes (59): ADCK5, ADGRB1, AGXT2, ARC, ARHGAP39, BOP1, C8orf33, C8orf82, CATSPERQ, CCDC152, COMMD5, CPSF1, CYC1, EXOSC4, FBXL6, FOXH1, GHR, GLIS2, GPAA1, GPT, GRINA, HGH1, HSF1, LAX1, LRRC14, LRRC24, LYPD2, MAF1, MROH1, MROH2B, MRTFA, NNT, OPLAH, OXCT1, PAM16, PARP10, PLEC, PPP1R16A, PRLR, PSCA, PTGER4, RECQL4, SACK1H, SCX, SHARPIN, SLC33A2, SLC39A4, SLURP1, SPATC1, SPEF2, THEM6, TONSL, TSNARE1, VPS28, WDR97, ZFTRAF1, ZNF34, ZNF623, ZNF7

Column: 12863_2016_363_MOESM4_ESM.xlsx-Taul1-SYMBOL
Genes (25): ADCY9, CRAMP1, DGAT1, EME2, GFER, GLIS2, HSF1, IL9R, MRPS34, NHERF2, NOXO1, NTHL1, PAM16, PTX4, RGS11, RHBDF1, RNF151, SPSB3, SRL, SYNGR3, TBL3, TFAP4, UNKL, VASN, ZNF598

Column: 12863_2016_363_MOESM4_ESM.xlsx-Taul1-HGNC_ID
Genes (19): ADCY9, CRAMP1, EME2, GFER, GLIS2, HSF1, IL9R, MRPS34, NHERF2, NOXO1, NTHL1, PAM16, PTX4, RGS11, RHBDF1, SRL, TFAP4, UNKL, ZNF598

Column: 12863_2016_363_MOESM5_ESM.xlsx-Taul1-SYMBOL
Genes (31): ARHGAP39, BOP1, BTRC, CIITA, CPSF1, DGAT1, DNAJA3, GHR, HSF1, LRRC14, LRRC24, MAPK8IP3, MROH1, NLRC3, NUBP1, PARP10, PKD1, PLEC, PPP1R16A, PPRC1, PSCA, PSD, PTK2, RECQL4, SLURP1, TBL3, TEDC2, VASN, WDR97, ZNF200, ZNF598
